Paper: PMC7727381
Gene lists read by software from the paper's tables and supplementary files (Rummagene). Names were converted to human gene symbols, whatever the organism studied; row order is not kept.

Column: peerj-08-10171-s010.xlsx-Sheet1-Gene_Symbol
Caption: Gene symbols of 394 CDGs  Click here for additional data file
Genes (371): ABCA6, ABCA8, ABCA9, ACACB, ACTA2, ADAM23, ADGRF5, ADH1B, ADIRF, ADPRH, AGFG2, AGRN, AKAP12, AKT3, ANGPT1, ANKRD12, ANKRD13A, ANKRD52, ANKRD6, AQP11, ARF1, ARHGAP6, ARHGEF28, ARX, ASAP3, B4GALT1, BCAS1, BCORL1, BEST1, BICC1, BICD2, BIRC5, BMPR2, BNC2, BRD10, C21orf58, CAB39L, CACNA1D, CACNG4, CALD1, CALR, CAPS, CASP1, CAV2, CCDC57, CCDC68, CCNY, CCSER2, CD24, CD47, CDC42BPA, CDCA7, CDH3, CDK1, CELF2, CENPF, CENPL, CHDH, CHEK1, CHI3L1, CIT, CLDN11, CLIP4, CLMN, COL4A3, COL4A4, COQ8A, CPNE8, CREBL2, CREBRF, CRIM1, CTNNA3, CWF19L1, CYLD, DCAF8, DCLK1, DDX24, DHRS2, DIAPH2, DIRAS3, DIS3, DLK1, DNAAF1, DNAJB4, DNAJC22, DOCK4, DPP8, DPYSL3, ENPP6, ERI2, ESCO1, ESPL1, ESR1, ESYT2, EXOC6, F8, FAM162A, FANCA, FANCD2, FBRSL1, FCER1A, FGFR1OP2, FIBIN, FIGN, FLT1, FMNL3, FMO2, FOXN3, FOXP1, FOXP2, FRZB, FST, FXR1, GAB1, GART, GATA6, GDF7, GHR, GINS4, GIT2, GLMP, GLS, GNA13, GNAS, GNG12, GPR155, GPR39, GSN, GTSE1, HCFC2, HFM1, HHEX, HID1, HM13, HNRNPU, HOXA10, HOXA11, HOXB8, HOXC6, HOXD8, HS3ST3A1, HS6ST2, HSD17B6, HSPB7, HSPB8, IDS, IL13RA1, ITGA1, ITPR1, JADE2, JCAD, KCNJ5, KCNT2, KCTD5, KDSR, KIF2C, KLF12, KLF7, KLHDC1, KLHDC8A, KLK4, LACC1, LDB3, LEF1, LEPR, LHFPL6, LHX9, LPIN1, LPP, LPXN, LRRC2, LTBP3, MACROD2, MAML2, MAN1C1, MATCAP2, MCCC2, MCM4, MDM2, MED28, MEF2A, MKLN1, MKX, MLLT10, MMRN2, MPV17L, MTARC2, MTM1, MTSS1, MYH11, MYLK, N4BP2L1, NAA30, NEDD4L, NEXN, NFATC1, NFATC2, NFYA, NHSL1, NIBAN1, NOTCH4, NR3C2, NRK, NSD2, NTRK2, NUAK1, NUP210, NUP62CL, OBSL1, ORAI2, OSBPL8, OTUB1, PARD3B, PATJ, PAWR, PCED1B, PCLAF, PCNX1, PCOLCE, PDE10A, PDE4A, PDIA6, PDLIM5, PDZRN4, PEG3, PHACTR2, PHF3, PHLDB3, PICALM, PIK3C3, PIK3CA, PIP5K1A, PLCH1, PLD3, PLEKHB1, PLIN5, PLN, PLSCR4, PLXDC2, PLXNA2, POC1A, PON3, PPFIBP1, PPM1K, PPP1R11, PPP1R3C, PPP2R2C, PRDM2, PRELP, PRKG1, PRMT2, PROM2, PROX1, PTBP1, PTCH1, PTGIS, PTPN21, PTPN5, PURA, RAB3B, RASGRF2, RASGRP3, RASSF9, RBBP6, RCAN2, REC8, RECK, RERG, RGS5, RHOBTB3, RRM2, RSF1, RUBCN, RUNDC3B, RYR2, SAP30L, SCAF11, SCN7A, SDHC, SDK2, SEMA3F, SEMA5A, SEMA6A, SEMA6D, SEPTIN4, SERBP1, SERINC2, SERPINE2, SGO1, SH2D3A, SHE, SKAP2, SLC16A4, SLC22A5, SLC46A3, SLC48A1, SLC7A1, SMC5, SMYD2, SNCA, SOBP, SOX15, SP100, SP110, SPART, SPATS2L, SPOPL, SPTBN1, SRGAP3, SRSF1, SRSF7, SSBP2, ST14, ST6GALNAC5, STAT5B, STEAP2, STOX2, STRN, STXBP1, SYNPO, SYNPO2, SYTL2, TAFA2, TBCEL, TCF7L2, TCP11L2, TENT5A, TGFBR3, THAP2, THBS4, TIPE3, TMCC1, TMEM134, TMEM150C, TMEM176A, TMEM176B, TMEM255A, TMEM273, TNFSF4, TNIK, TNRC6C, TNXB, TPK1, TPP1, TPSAB1, TRIM52, TRMT1L, TSHZ2, TSPAN2, TTBK2, TWIST2, TXN, UBE2H, UGP2, USP15, VSTM4, WASL, WDR17, WIPF3, WNK2, WNT2B, WWC2, YAP1, ZFYVE26, ZNF148, ZNF275, ZNF440, ZNF540, ZNF641, ZNF763, ZNF791

Column: peerj-08-10171-s013.xlsx-Sheet1-indianred4
Caption: Genes within the EC-related modules  Click here for additional data file
Genes (345): ABI2, ABRAXAS1, ADNP, AEBP2, AGO3, AKAP11, ALG10B, ALMS1, ANKMY2, ANKRD29, ANKRD46, ANKRD50, ARB2A, ARMCX1, ARMCX4, ARMH4, ASF1A, ASH1L, ATF1, ATL2, ATPAF1, ATRX, B4GAT1, BBS4, BDH2, BEX2, BEX4, BMI1, BMPR1A, BNIP2, C12orf57, C2orf68, CACHD1, CAND1, CAPRIN2, CASD1, CCDC50, CCNB1IP1, CDH11, CEP120, CEP20, CEP57, CEP68, CFAP36, CHMP2B, CIRBP, CLN5, CNBP, CNRIP1, COMMD6, CPED1, CPQ, CRBN, CREBZF, CRYZL1, CSDE1, CSRNP3, CTSF, CUL4B, CYP2U1, DCAF16, DCP2, DCUN1D4, DDHD2, DESI2, DIPK2A, DKK3, DPH5, DTX3, DZIP1, DZIP3, EFCAB7, EIF1B, EIF2AK2, EIF2D, EIF2S3, EIF3F, EIF4B, EPC2, EPHX2, ERCC6L2, FAM161A, FAM171B, FAM217B, FAM228B, FBXO11, FBXO3, FCGRT, FCHSD2, FIP1L1, FKBP7, FXR1, FZD3, GATAD2B, GKAP1, GLG1, GLI3, GLMP, GLT8D2, GOPC, GPRASP1, HACD4, HEBP1, HECTD2, HLF, HLTF, HNRNPH3, ICE2, IGDCC4, IGIP, IL11RA, IL17RD, ING2, INTS6L, INTU, IRAK1BP1, ITFG1, JAM2, JAM3, KAT6B, KCTD6, KIAA1143, KIDINS220, KIT, KLF12, KMT2A, KMT2E, KPNA5, KRR1, L3MBTL3, LAMB2, LAMTOR3, LANCL1, LCORL, LIX1L, LOC728392, LRCH2, LRCH3, LRP6, LRRC37A2, LRRC49, LRRC58, LSM14A, LTA4H, LUC7L3, LYRM1, LZTFL1, MAGI2, MANBA, MAP3K20, MBD5, MBNL1, MBOAT2, MEF2C, MIB1, MITD1, MPDZ, MRPS9, MSH6, MSI2, MSL2, MYH10, N4BP2L2, NAB1, NADK2, NAF1, NAP1L1, NAPEPLD, NBEA, NCOA1, NDN, NFYB, NHLRC2, NIPBL, NR3C1, OBI1, OLFML1, OSGEPL1, PARD3, PARD3B, PARP11, PCM1, PDCD7, PDS5B, PEAK1, PFDN5, PFKM, PFN2, PGAP1, PHC3, PHF14, PIP4P2, PJVK, PKD2, PLTP, PNISR, POLR3GL, POT1, PPA2, PPIG, PPP1CC, PPP1R12A, PPP2R5C, PPP4R3B, PPWD1, PRDM5, PRIMPOL, PRKD1, PRPF38A, PSIP1, QSER1, RAB30, RBM26, RBM27, RBM43, RBMS3, RBMX, RBSN, RCBTB2, RCOR3, RECK, REV1, RFC1, RFX7, RHOJ, RHOT1, RIF1, RNF20, RO60, RSBN1, RSF1, RSL24D1, RWDD4, RYK, S100PBP, SAMTOR, SAP30L, SAT2, SAV1, SCD5, SEMA3C, SENP6, SETBP1, SETMAR, SF3B1, SH3BGRL, SLC23A2, SMAD5, SMARCA1, SMARCA2, SNX1, SOS1, SP4, SPATA6, SPATA7, SPPL3, SSPN, ST13, SUGT1, TAB2, TASOR, TCEA2, TCF4, TDRD3, TENM4, TENT2, TERF1, TFDP2, THYN1, TIA1, TIGD7, TLE4, TLK1, TM2D3, TMEM185A, TMEM243, TMEM248, TNRC6A, TNRC6B, TOMM20, TPR, TRIM23, TRMT1L, TRO, TRPC1, TSLIG2, TSPAN6, TSPYL1, TSPYL4, TTBK2, TTC28, TTC3, TUBD1, TUBGCP3, TUSC3, TXNL1, UACA, UBE2I, UBQLN2, UFSP2, USP11, USP30, UTP23, VEZF1, VMA22, WASF3, WDR36, YAP1, ZBED5, ZBED8, ZBTB26, ZBTB44, ZBTB46, ZCCHC7, ZDHHC17, ZFP82, ZFP90, ZNF148, ZNF175, ZNF226, ZNF227, ZNF25, ZNF275, ZNF302, ZNF32, ZNF33A, ZNF420, ZNF43, ZNF45, ZNF462, ZNF493, ZNF496, ZNF512, ZNF529, ZNF559, ZNF573, ZNF641, ZNF658, ZNF667, ZNF721, ZNF727, ZNF827, ZNF84, ZNHIT6, ZSCAN26

Column: peerj-08-10171-s013.xlsx-Sheet1-mediumpurple2
Caption: Genes within the EC-related modules  Click here for additional data file
Genes (91): ACAP1, APOBEC3G, ARHGAP30, ARHGAP45, ARHGAP9, ARHGDIB, ARSB, C1QTNF3, CCL4, CD247, CD38, CD52, CD53, CD7, CD96, CORO1A, COTL1, CST7, CTSW, CYRIA, CYSLTR1, DOCK10, DOCK2, DOK2, EOMES, EVI2A, FASLG, FCER1G, FGR, GATA3, GNLY, GPR18, GZMA, HAVCR2, HCLS1, HCST, HOPX, IKZF1, IL2RB, IL2RG, ITGAD, ITGAL, ITGAM, ITK, KIR2DL3, KIR2DL4, KIR2DS2, KIR2DS4, KIR2DS5, KIR3DL1, KIR3DL2, KIR3DL3, KIR3DS1, KLRC3, KLRD1, LAT2, LCP1, LCP2, MAPK1, NKG7, PIK3CG, PIK3R6, PLCG2, PLEK, PRF1, PSTPIP1, PTPN7, PTPRC, PVRIG, PYHIN1, RAC2, RHOH, SAMD3, SASH3, SEMA4D, SH2D2A, SLA, SLA2, SPINK2, SRGN, STAP1, STAT4, TBC1D10C, TMC8, TRAF3IP3, TYROBP, UBASH3B, WIPF1, XCL1, YME1L1, ZAP70
